Paper: PMC5702158
Gene lists read by software from the paper's tables and supplementary files (Rummagene). Names were converted to human gene symbols, whatever the organism studied; row order is not kept.

Column: 13073_2017_Article_495.nxml--Cohort-specific
Caption: signature comprising 11 gene-tissue pairs and an AA signature comprising 17 gene-tissue pairs (Table **2**)  Predictive signatures for warfarin doseGeneCCND1ABL1ATF2AURKACUBNCYP2C18GCLMITGA2BJUNMGPPSEN1SMAD2VKORC1
Genes (14): AKT1, ALOX5, CYP1A1, EPHX1, GNAI2, ITGB1, LGALS2, NCOA1, PLCG2, PROZ, SERPINF2, SMAD3, STX4, VKORC1

Column: 13073_2017_Article_495.nxml--Unnamed_2
Genes (10): ARRB1, CUBN, GCLC, GGCX, LGALS2, PLCG2, PSMA6, PTK2, UBE2I, VKORC1

Column: 13073_2017_Article_495.nxml--Unnamed_4
Genes (13): ABL1, ATF2, AURKA, CCND1, CUBN, CYP2C18, GCLM, ITGA2B, JUN, MGP, PSEN1, SMAD2, VKORC1
